Source: Rummagene, which extracts columns of genes from supplementary tables. Genes are given as human symbols even where the study used another organism, and not in the table's order.

Genes (19): PIK3R2 CEACAM1 PIK3R3 PIK3C3 PIK3R1 IL6 PIK3C2A GAPDH VEGFA PIK3CB PIK3R5 PIK3CD PIK3C2G PIK3C2B CCL2 PIK3R6 PIK3CG PIK3CA PIK3R4
Column: 12967_2019_Article_1894.nxml--Name
Caption: protocol, in 6-well plates or 24-well plates, using Lipofectamine™ 2000 with siRNA duplexes (Table **1**)  Sequences mentioned in the articleForward primerCEACAM1CEACAM1-4SCEACAM1-4LCEACAM1-3SCEACAM1-3LCEACAM1-4C1CEACAM1-3CEACAM1-3C2PIK3CAPIK3CBPIK3CDPIK3CGPIK3C2APIK3C2BPIK3C2GPIK3C3PIK3R1PIK3R2PIK3R3PIK3R4PIK3R5PIK3R6IL-6IL-8MCP-1TGF-βVEGFGAPDHsiRNA-CEACAM1siRNA-NC

Paper: PMC6507156
